Gene lists read by software from the paper's tables and supplementary files (Rummagene). Names were converted to human gene symbols, whatever the organism studied; row order is not kept.

Genes (6): ALOX12, ITGB3, ITGB5, LMNA, SOCS3, TAL1
Column: biomolecules-15-00317.nxml-Table_3-Gene

Paper: PMC11939949
